Paper: PMC11295574 (part 11 of 13)
Gene lists read by software from the paper's tables and supplementary files (Rummagene). Names were converted to human gene symbols, whatever the organism studied; row order is not kept.

Column: mmc3.xlsx-Table_S3-Unnamed_51
Genes (1191): AADAC, AASS, ABCA2, ABCA8, ABCG1, ABHD17B, ABHD6, ABTB2, ACER3, ACP7, ACSL1, ACSS2, ACTG2, ACVR1C, ACYP2, ADA, ADAM10, ADAMTS1, ADAMTS14, ADAMTS18, ADAMTS4, ADD3, ADGRE2, ADGRE5, ADGRF1, ADIPOR2, ADORA1, ADSS2, AFMID, AGA, AGAP1, AGMO, AGPAT4, AGTPBP1, AICDA, AIF1L, AK5, AKAP3, AKAP6, ALCAM, ALDH3B1, AMD1, AMER2, AMOTL2, AMPD1, AMPD3, ANAPC5, ANGPTL2, ANK3, ANKIB1, ANKRD13A, ANKRD18A, ANKRD65, ANLN, ANO4, ANO7, ANXA2R, ANXA4, ANXA9, AOPEP, AP3B1, APBB2, APIP, APLF, APLP1, APOBEC2, APOD, APOLD1, APPBP2, ARAP2, ARHGAP1, ARHGAP21, ARHGAP22, ARHGEF10, ARHGEF16, ARHGEF2, ARHGEF37, ARRDC2, ARSI, ASPA, ASZ1, ATAD3C, ATG13, ATG4C, ATM, ATP10B, ATP11A, ATP6V0D2, ATP8A1, AURKC, AZGP1, AZIN2, B3GNT9, BACE1, BAZ2B, BBX, BCAS1, BCAS3, BCL2L1, BDH2, BEST1, BIN1, BLID, BMP8B, BNC1, BOK, BRCA1, BRMS1L, BST1, BTBD3, BTD, C10orf90, C11orf65, C12orf56, C12orf76, C17orf114, C18orf54, C19orf84, C1GALT1, C1orf198, C20orf202, C21orf91, C2CD4D, C2orf76, C4orf36, C5, C5orf58, C9orf43, C9orf85, CA14, CA2, CAPN13, CAPN3, CAPN9, CARNS1, CASQ2, CATSPERE, CATSPERG, CATSPERH, CAVIN1, CAVIN4, CBFB, CBR1, CBX7, CCDC122, CCDC150, CCDC159, CCDC179, CCDC198, CCNB3, CCNE2, CCNI2, CCNY, CCP110, CCT6B, CD164, CD2, CD22, CD226, CD55, CD72, CD82, CD9, CDC14B, CDC20, CDC42EP1, CDC42EP2, CDC42SE2, CDC50B, CDH1, CDH19, CDH20, CDHR4, CDK17, CDK18, CDK19, CDK5RAP2, CDK6, CDKN1C, CDKN2A, CDKN2B, CDNF, CDR2L, CEBPE, CECR2, CELA1, CEP44, CEP72, CEP85, CEP97, CERCAM, CERS2, CETN3, CFAP95, CFL2, CHADL, CHD7, CHKA, CHN2, CHODL, CHRAC1, CHRM5, CHST3, CHST6, CILK1, CIMAP1D, CIPC, CLASP2, CLASRP, CLCA2, CLCA4, CLDN11, CLDN15, CLDN9, CLDND1, CLEC12B, CLEC2A, CLEC3A, CLIC4, CLIP4, CLMN, CLRN3, CLTRN, CMTM5, CNDP1, CNDP2, CNKSR3, CNP, CNTN2, CNTNAP4, COBL, COL16A1, COL4A5, COL9A2, COL9A3, COLGALT2, COMMD10, COQ5, CORO2B, CORO7, COX6B2, CPA2, CPB1, CPEB1, CPEB2, CPM, CPNE2, CPOX, CPPED1, CPQ, CPS1, CR1, CR2, CRADD, CRB2, CREB3L2, CREB5, CRYAB, CRYBG3, CRYL1, CSF1, CSRP1, CTAGE1, CTDSP1, CTNNA3, CUEDC1, CWH43, CYB5R2, CYBRD1, CYP17A1, CYP27A1, CYP2J2, CYP7B1, CYREN, CYTH1, DAAM2, DACT2, DAPK2, DDO, DDX43, DENND11, DENND5A, DEPDC7, DEPTOR, DICER1, DIP2B, DIPK1C, DIPK2B, DIS3L2, DIXDC1, DLC1, DLG1, DLL1, DLX4, DMBT1, DMRT2, DNAH17, DNAJB2, DNAJC22, DNAJC6, DNASE2B, DNM3, DOCK1, DOCK10, DOCK5, DOHH, DPF3, DPYD, DRC12, DSCAML1, DSG1, DST, DTHD1, DUSP10, DUSP16, DUSP22, DYNC1LI2, DYSF, E2F1, EDIL3, EEF1AKMT3, EEIG1, EFCAB11, EFHD1, EFNA1, EFS, EHF, ELAPOR2, ELF1, ELF2, ELL2, ELMO1, ELMOD3, ELOVL1, ELOVL7, ELSPBP1, EMC2, EML2, EN2, ENDOD1, ENOSF1, ENOX2, ENPP2, ENPP4, ENPP6, ENPP7, EPN2, EPS15, EQTN, ERBB3, ERBIN, ERLN, ERMN, ERMP1, ESPNL, EVA1C, EVI2A, EVI2B, EVI5L, EXOC6B, FA2H, FAAH, FAM107B, FAM114A1, FAM124A, FAM13C, FAM178B, FAM221A, FAM222A, FAM227B, FAM53A, FANCB, FANCL, FAR1, FARP2, FAXDC2, FBP2, FBXL7, FBXO7, FCHO1, FEZ1, FFAR3, FGF1, FGF7, FGFR2, FHIT, FIS1, FLNC, FMNL2, FMO4, FNBP1, FNIP2, FOLH1, FOXA3, FOXB1, FOXN2, FOXO1, FOXO4, FRK, FRMD4B, FRMD5, FRYL, FTCDNL1, FUT8, FUZ, FXYD4, FYCO1, FZD5, GAB1, GAB2, GAB4, GABRP, GAL3ST1, GALNT15, GALNT6, GALR3, GAMT, GANC, GATA1, GATAD1, GATM, GBX1, GCA, GCLC, GINS4, GIPR, GJB1, GJC2, GLDN, GLIPR1L2, GLIPR2, GLTP, GM2A, GMNC, GMPPB, GNAI1, GNG7, GOLGA7, GPM6B, GPR37, GPR62, GPRC5B, GPRC5D, GPSM2, GRAMD2B, GREB1L, GREM1, GRHPR, GRID1, GRM3, GSN, GTF2IRD2B, GXYLT2, H2AJ, H2BC26, HAO2, HAPLN2, HBP1, HBS1L, HDAC11, HEMK2, HEPACAM, HEPHL1, HHIP, HID1, HIP1, HIP1R, HIPK2, HMG20B, HOXD1, HOXD3, HPN, HR, HS3ST5, HS3ST6, HSD11B1, HSD17B3, HSD17B4, HSPA2, HTATIP2, HYAL4, ICOSLG, IFIT2, IFIT3, IFT88, IGSF11, IKZF2, IL1A, IL1RAPL1, IL1RN, IL22RA1, IL7R, INF2, INHBC, INPP1, INSIG1, INSL6, INSR, INSYN2B, INTS13, IPO13, IQGAP1, IRAK2, IRF2, IRF6, ISG20, ISL2, ITCH, ITGA2, ITGB8, ITPKB, IWS1, JAKMIP3, JAM3, JOSD2, KANK1, KANK4, KAT2B, KBTBD3, KCNG4, KCNH8, KCNJ10, KCNJ2, KCNMB4, KCTD4, KCTD8, KDM6A, KEL, KIAA0930, KIAA1614, KIAA1755, KIF13A, KIF13B, KIF19, KIF25, KIF6, KLF13, KLHDC1, KLHL2, KLHL32, KLHL4, KLK6, KLRC1, KLRC2, KNOP1, KRT83, KRTAP5-9, LACC1, LAMA2, LAMP2, LANCL1, LARP6, LAYN, LCN8, LDB3, LDLRAP1, LGALS3BP, LGI3, LGR5, LHPP, LIFR, LILRA5, LIM2, LIMCH1, LIPA, LIPE, LIPJ, LIPT2, LITAF, LLGL1, LLGL2, LMTK1, LMX1A, LOC400499, LPAR1, LPCAT2, LPGAT1, LPXN, LRIG3, LRP2, LRRC1, LRRC63, LRRC69, LRRC8D, LSMEM2, LSS, LTBP1, LYRM9, LZTS2, MAB21L3, MAG, MAGEC3, MAGI2, MAL, MAN2A1, MAN2A2, MAP3K11, MAP4K4, MAP4K5, MAP6D1, MAP7, MARCHF1, MARCHF2, MATN2, MBNL1, MBNL2, MBP, MCAM, MCM5, MCM8, MEGF10, MEGF9, MEIS1, MEOX1, MET, METTL25B, MFAP3L, MFSD6, MICALL1, MID1IP1, MINDY1, MITF, MKRN3, MLH3, MMP3, MMS22L, MND1, MOB3B, MOBP, MOSPD2, MPST, MRAP, MRPS22, MTFR1, MTMR10, MTMR2, MTMR7, MTUS1, MUC1, MUSK, MVB12B, MYBL1, MYH14, MYH7B, MYLIP, MYO15B, MYO18A, MYO1D, MYO1E, MYO6, MYO9B, MYRF, NAALADL2, NACAD, NAIP, NALCN, NAPEPLD, NAPSA, NASP, NCBP3, NCKAP5, NCOA6, NCOA7, NDE1, NDRG1, NDST1, NDUFS7, NECAB1, NEK2, NEK3, NEK7, NENF, NEO1, NEUROD4, NFASC, NFE2L2, NFKBIZ, NGFR, NHLH2, NINJ2, NIPAL3, NIPAL4, NKX2-2, NKX6-2, NLK, NOTCH1, NOTO, NOX4, NPC1, NPHP3, NPIPA3, NPIPB9, NRIP2, NSMCE2, NSRP1, NT5DC1, NUTM2D, NXPE3, OARD1, ODAPH, OLIG1, OLIG2, OMG, OPALIN, OR9A2, OSBPL1A, OSTF1, OTUD7A, P2RX7, PAAF1, PACC1, PACS2, PADI2, PAFAH2, PAIP2B, PALS1, PAQR4, PAQR6, PAQR8, PARP4, PCCB, PCDH9, PCLAF, PCSK6, PCYT1B, PDE1A, PDE1C, PDE4B, PDE6B, PDE8A, PEAK1, PEX11G, PEX5L, PHACTR3, PHF19, PHGDH, PHLDA3, PHLDB1, PHLPP1, PHYHIPL, PI16, PI4K2B, PICALM, PIEZO2, PIGN, PIK3C2B, PIP, PIP4K2A, PKP4, PLA2G4C, PLA2G6, PLAAT2, PLAAT3, PLAAT4, PLCL1, PLD1, PLEKHA1, PLEKHB1, PLEKHF1, PLEKHG3, PLEKHG4, PLEKHH1, PLIN3, PLLP, PLP1, PLPP1, PLPP2, PLXDC2, PLXNB1, PLXNB3, PMP22, POC1B, POGZ, POLA2, POLR2F, POPDC1, POU2AF1, PPFIBP2, PPM1B, PPM1H, PPP1R12B, PPP1R14A, PPP1R16B, PPP1R21, PPP1R36, PPP1R3A, PPP1R3E, PPP2R2A, PPP2R2B, PPP2R3A, PPP2R5A, PPP4R2, PRCD, PREX1, PRIMA1, PRKCQ, PRKCSH, PRORP, PRR18, PRR5L, PRRG1, PRTFDC1, PRUNE2, PSAT1, PSEN1, PSG8, PSME4, PSRC1, PSTPIP1, PTBP2, PTGDS, PTGER1, PTK2, PTP4A2, PTPDC1, PTPRK, PWWP2A, PXK, PXT1, PYROXD2, QDPR, QKI, RAB30, RAB40B, RAD51B, RAD9B, RAP1A, RAPGEF3, RAPGEF5, RASAL1, RASGRP3, RASSF2, RBP7, RBPJ, RCBTB1, RDX, REEP3, RENBP, RETREG1, RFC1, RFFL, RFTN2, RGCC, RGS3, RHBDL2, RHOBTB1, RHOG, RHOU, RICTOR, RILPL1, RNASE1, RNF125, RNF13, RNF130, RNF141, RNF144A, RNF217, RNF220, RNH1, ROGDI, ROR1, RORC, RPS6KA1, RRBP1, RTKN, RTN4, RTP4, RYBP, S100A1, S100B, S1PR5, SAMD12, SAMD13, SAMD4B, SASH1, SCARB2, SCD, SCD5, SCGB2B2, SEC14L5, SECISBP2L, SELENOP, SELL, SEMA3C, SEMA4C, SEMA4D, SEMA6A, SEPSECS, SEPTIN4, SEPTIN7, SEPTIN8, SERINC5, SERPINB1, SERPINB5, SETD9, SF1, SFN, SFR1, SFTPB, SFTPC, SGK1, SGK2, SGK3, SGMS1, SH2D6, SH3BP4, SH3D19, SH3GL3, SH3TC2, SHB, SHC4, SHROOM1, SHROOM4, SHTN1, SIGLECL1, SIK3, SLAIN1, SLAMF7, SLC12A2, SLC13A1, SLC13A3, SLC16A8, SLC22A15, SLC24A2, SLC25A13, SLC25A52, SLC26A9, SLC2A2, SLC30A4, SLC31A2, SLC35D2, SLC36A3, SLC38A9, SLC39A11, SLC44A1, SLC45A3, SLC48A1, SLC4A2, SLC4A8, SLC5A11, SLC5A9, SLC6A9, SLC9A9, SLC9B1, SLCO1A2, SLCO1B1, SLCO3A1, SLF2, SLFN5, SMC4, SMIM5, SMIM7, SMR3B, SMURF1, SNX1, SNX19, SNX22, SNX29, SNX30, SNX9, SOAT2, SORT1, SOX10, SOX2, SOX8, SPACDR, SPART, SPATA22, SPATA6, SPINK14, SPINT2, SPNS2, SPOCD1, SPOCK1, SPOCK3, SPP1, SPSB1, SPTLC2, SREBF1, SRPK3, SRPRB, SRRM1, SS18, SSH2, ST18, ST3GAL4, ST6GALNAC3, STARD13, STARD9, STAT5A, STK3, STK39, STPG1, STPG2, STRN, STXBP3, STXBP6, SUCLG2, SUN2, SVEP1, SVIP, SYNDIG1, SYNE3, SYNGR2, SYNJ2, SYT9, TACR3, TACSTD2, TALDO1, TANC1, TARS3, TAS2R5, TBC1D12, TBC1D2, TBL1X, TCF12, TCFL5, TCP11L2, TECPR2, TESK2, TEX46, TF, TFEB, TGFA, TGIF2, THAP6, THAP9, THBS2, THEMIS2, THNSL2, TJAP1, TJP1, TJP2, TK1, TKTL2, TLE4, TLL2, TMBIM1, TMC6, TMC7, TMCC2, TMCC3, TMEFF2, TMEM123, TMEM125, TMEM139, TMEM140, TMEM144, TMEM151A, TMEM165, TMEM170A, TMEM171, TMEM225B, TMEM235, TMEM258, TMEM273, TMEM278, TMEM37, TMEM45A, TMEM63A, TMEM64, TMEM87A, TMEM98, TMPRSS11E, TMPRSS5, TMTC2, TMTC4, TNFAIP6, TP53TG5, TPD52, TPPP, TPPP3, TPRN, TRADD, TRAF1, TRAPPC10, TRAPPC5, TRAPPC6A, TREH, TRIM2, TRIM56, TRIM59, TRIM62, TRIM77, TRMT10A, TRPC4AP, TRPM1, TRPM6, TRPV3, TRPV5, TRPV6, TSC22D3, TSC22D4, TSEN15, TSGA10, TSPAN15, TSPAN8, TSSK6, TST, TTC7A, TTF2, TTL, TTLL11, TTLL7, TTYH2, TUBB4A, TULP3, TULP4, TXNDC8, TYMS, TYRO3, TYRP1, UACA, UAP1L1, UBE2E2, UBE4B, UGT8, UNC5B, UNC5C, USP16, USP31, USP32, USP40, USP47, USP54, UTP20, UVRAG, VEZF1, VMP1, VPS35L, VRK2, VSTM2B, VWA1, WASF2, WASHC3, WASHC5, WDFY2, WDR20, WDR5B, WFDC9, WHRN, WIPF1, WWOX, WWP2, XKR3, XNDC1N, XRCC4, YPEL2, ZAR1L, ZBED5, ZBTB20, ZCCHC24, ZCWPW1, ZDHHC20, ZDHHC9, ZEB2, ZFHX4, ZFYVE16, ZGPAT, ZHX2, ZIC1, ZIC4, ZKSCAN1, ZMAT1, ZNF146, ZNF189, ZNF208, ZNF234, ZNF3, ZNF365, ZNF397, ZNF474, ZNF536, ZNF544, ZNF572, ZNF580, ZNF600, ZNF619, ZNF621, ZNF638, ZNF644, ZNF652, ZNF676, ZNF705G, ZNF708, ZNF716, ZNF728, ZNG1F, ZP4, ZSWIM6, ZZZ3

Column: mmc3.xlsx-Table_S3-Unnamed_52
Genes (1403): AASS, ABAT, ABCA1, ABCG1, ABHD12, ABHD2, ABHD4, ABLIM3, ABTB2, ACAN, ACAP3, ACER3, ACSF2, ACSM2A, ACTC1, ADA2, ADAM12, ADAMTS17, ADAMTS5, ADAMTS6, ADAMTS7, ADCY8, ADD3, ADGRA3, ADGRB1, ADGRF1, ADGRG1, ADGRL3, ADORA1, ADSS1, AFAP1, AFAP1L1, AFAP1L2, AGAP1, AGMO, AGO3, AKNA, AKR1C1, AKR1C3, AKR1C4, ALB, ALCAM, ALDH18A1, ALDH1A3, ALPL, AMDHD1, AMPD1, AMZ1, ANGEL1, ANGPTL2, ANKAR, ANKRD28, ANKS1B, ANO2, ANO6, ANTXR1, ANXA10, ANXA2R, ANXA5, AOC1, AOX1, APBB2, APCDD1, APLF, APOBEC2, APOD, APOL2, APOL6, AQP5, AQP6, AR, ARAF, ARAP1, ARHGAP10, ARHGAP22, ARHGAP31, ARHGAP36, ARHGAP42, ARHGEF10, ARHGEF16, ARHGEF19, ARHGEF28, ARHGEF35, ARHGEF4, ARHGEF40, ARHGEF5, ARHGEF6, ARID2, ARL2BP, ARL4A, ARMCX4, ARRDC4, ARSB, ARSD, ASAP1, ASAP3, ASB5, ASCL1, ASCL5, ASIC1, ASIC4, ASTN2, ATCAY, ATF7IP, ATG16L2, ATG2B, ATOH8, ATP10B, ATP10D, ATP13A4, ATP13A5, ATP2B4, ATP2C2, ATP6V0A4, ATP6V1B1, ATP7A, AZGP1, B3GALT5, B3GAT2, B3GNT7, BAALC, BAMBI, BARD1, BATF2, BBS2, BBS5, BBX, BCAN, BCAS1, BCHE, BEND7, BEST1, BEST3, BGN, BLM, BMP1, BMP2, BMP7, BMP8B, BRCA2, BRINP1, BRINP3, BTC, BTD, BTRC, BUB1, C10orf90, C12orf76, C14orf93, C18orf21, C19orf18, C1QL1, C1QL2, C1orf105, C1orf185, C1orf21, C1orf226, C1orf94, C2orf72, C2orf80, C3orf70, C5, C5orf15, C6orf118, C8B, C9, C9orf50, CA1, CA10, CA13, CA3, CA8, CABLES1, CABP7, CACNG1, CACNG4, CACNG5, CALCRL, CALD1, CAMSAP2, CAPN2, CAPN5, CAPS2, CARD8, CASK, CASKIN2, CASP14, CBFB, CBR4, CC2D2A, CCDC102A, CCDC116, CCDC146, CCDC160, CCDC50, CCKAR, CCNB3, CCND1, CCNI2, CD101, CD302, CD82, CD9, CD96, CDC14A, CDC25A, CDC45, CDCA7L, CDH20, CDK14, CDKL1, CDKN2A, CDKN2B, CDKN2C, CDX1, CECR2, CENPK, CENPU, CFTR, CGAS, CHAD, CHD1L, CHD7, CHD9, CHDH, CHIC2, CHKA, CHL1, CHST11, CHST14, CHST3, CHST6, CHST7, CHST8, CHST9, CILK1, CLC, CLCN5, CLDN1, CLDN10, CLEC12B, CLEC14A, CLEC18A, CLEC18C, CLEC1B, CLEC2D, CLIP2, CMTM3, CMTM5, CMYA5, CNBD2, CNKSR3, CNMD, CNN3, CNTLN, CNTN1, CNTNAP5, COA1, COBL, COG2, COG4, COL11A1, COL16A1, COL20A1, COL27A1, COL4A3, COL4A4, COL5A1, COL8A1, COL9A1, COL9A2, COL9A3, COLGALT2, COMMD10, CPA4, CPEB4, CPT2, CPXM1, CRADD, CRB1, CREB3L1, CREB3L2, CREB5, CREM, CRISP1, CRISPLD1, CRISPLD2, CRTAP, CRYGA, CSGALNACT1, CSMD1, CSMD2, CSMD3, CSNK1A1L, CSPG4, CSPG5, CTAGE1, CTDSP1, CTHRC1, CTSC, CTSK, CTSO, CTTNBP2, CTXND1, CUEDC1, CXCL12, CXCL16, CYP20A1, CYP27A1, CYP2A7, CYP2J2, CYP7B1, CYS1, D2HGDH, DAP, DBI, DBX2, DCAF4L2, DCBLD2, DCC, DDAH1, DDO, DDX11, DDX31, DDX59, DDX60, DDX60L, DECR1, DENND2A, DENND2B, DENND5A, DEPDC4, DEPDC7, DERA, DGKG, DHRS12, DHRS4L2, DIAPH2, DIAPH3, DIPK1C, DISC1, DISP1, DLL1, DLL3, DMPK, DNAH11, DNER, DNM3, DOCK1, DOCK10, DPF3, DPH5, DPH6, DPP6, DPY19L3, DRAM1, DROSHA, DSCAM, DSCAML1, DSEL, DSPP, DTL, DTWD2, DTX2, DTX3L, DUSP13B, DUSP6, DZIP1, DZIP1L, EBF4, ECHDC2, EDNRB, EFCAB9, EFHB, EFS, EHD3, EHD4, EIF3C, ELAVL1, ELF1, ELFN2, ELN, ELP4, EME1, EMID1, EMILIN2, EMILIN3, EML3, EMP2, ENOSF1, ENPP1, EPAS1, EPB41L4A, EPC2, EPM2A, EPN2, ERAP2, ERBB3, ERCC6L2, ESR1, ESRRG, ETS1, ETV1, ETV5, ETV7, EVA1A, EVI5L, EXOC7, EXOSC10, EYA2, FA2H, FABP1, FADS2, FAM110B, FAM111A, FAM111B, FAM114A1, FAM135A, FAM13A, FAM181B, FAM184B, FAM86B2, FAM89A, FANCI, FANCL, FARP2, FAXDC2, FBLN2, FBLN5, FBN2, FBN3, FBXL4, FBXO7, FCGRT, FCHSD2, FCRLA, FERMT1, FGF12, FGF2, FGFR1, FHIT, FIBIN, FIGN, FIP1L1, FKBP10, FLRT1, FMO3, FNDC3B, FNDC7, FOXN2, FOXP4, FREM2, FRMD6, FSIP2, FXYD6-FXYD2, FYCO1, FYN, FZD6, FZD9, G0S2, G6PC2, GAB1, GAB3, GABRA3, GAL3ST1, GAL3ST4, GALNT10, GALNT3, GALNT5, GALR1, GASK1A, GATAD1, GATM, GCKR, GDAP1, GDF6, GDNF, GFRA1, GHR, GIMAP2, GIN1, GINS3, GIP, GJC3, GLCCI1, GLDC, GLIPR1L1, GLIPR1L2, GLIPR2, GNA12, GNE, GNG12, GNG7, GNPTAB, GNRH1, GOLGA8A, GOLIM4, GOLM1, GORAB, GPC2, GPC5, GPC6, GPD2, GPNMB, GPR146, GPR155, GPR158, GPR17, GPR171, GPR173, GPR37L1, GPR39, GPR45, GPR82, GPSM2, GPX2, GRAMD2A, GRAMD2B, GRIA2, GRID1, GRID2, GRID2IP, GRIK4, GRTP1, GSAP, GSG1L, GSTM2, GSTT2, GSTT2B, GSX1, GTF2IRD2, GTF2IRD2B, GYPB, GYPC, GYPE, HAAO, HAS2, HAUS7, HECW1, HELLS, HELZ2, HEPACAM, HEPN1, HERC5, HERC6, HES5, HEY1, HIBADH, HIP1, HIP1R, HIPK2, HJURP, HMX1, HNF4G, HNMT, HPD, HRK, HS6ST2, HS6ST3, HSFY2, HSPG2, HTRA1, HTRA3, HTRA4, IDH1, IFFO2, IFI16, IFI44, IFIH1, IFIT1, IFIT2, IFITM10, IFNAR2, IGDCC3, IGSF21, IGSF5, IGSF9B, IKZF2, IL17RA, IL17RB, IL17RC, IL1RAP, IL20RA, IL5, ILDR2, INAVA, INHBB, INKA2, INPPL1, INSC, INTS6L, IRF2, ITGA2B, ITGA4, ITGAV, ITGB8, ITM2C, ITPR2, ITPRIPL1, JADE3, KANK1, KANSL1L, KAT2B, KAZN, KCNA1, KCNA2, KCNA5, KCND2, KCNG4, KCNH5, KCNH8, KCNIP1, KCNIP3, KCNIP4, KCNJ10, KCNJ16, KCNMB2, KCTD14, KCTD4, KHDRBS3, KIAA1614, KIF13A, KIF18B, KIF19, KIF26B, KIF7, KIFC3, KLF12, KLF15, KLF17, KLF3, KLHL13, KLHL33, KLHL41, KLHL7, KLRB1, KLRC1, KLRC2, KLRG1, KNG1, KNL1, KRABD1, KRCC1, KY, LAMA4, LBH, LCAT, LDLRAD3, LGR5, LHCGR, LHFPL2, LHFPL3, LHFPL6, LIMA1, LIMD1, LINGO3, LIPH, LITAF, LMCD1, LMO1, LMOD1, LOC400499, LORICRIN, LOXL3, LPAR4, LPP, LRATD2, LRBA, LRCH3, LRCOL1, LRMDA, LRP1, LRP1B, LRP2BP, LRP4, LRP5, LRP6, LRR1, LRRC4C, LRRC74A, LRRC8D, LRRCC1, LRRK2, LRRN1, LRRTM3, LRRTM4, LSAMP, LTBP3, LTBR, LUZP2, LYPD1, LYRM4, MAB21L1, MALRD1, MAML2, MAMLD1, MAP3K1, MAP3K7CL, MAP4K5, MAP7D3, MARCHF1, MARCHF10, MASP1, MATN1, MATN2, MB21D2, MBD6, MCAM, MCF2L2, MCM5, MCM9, MDFI, MDGA2, ME1, MEGF10, MEGF11, MEIS1, METRN, METTL24, METTL25, MFAP3L, MFF, MGARP, MGME1, MICALL2, MIDN, MINDY1, MITF, MKI67, MKRN3, MLYCD, MMD2, MMP15, MMP16, MMP2, MOGAT1, MOS, MOV10, MPO, MPPED2, MPZL1, MRAP, MRGPRF, MROH9, MRPS18A, MRPS28, MSANTD4, MSI1, MT1A, MTCH2, MTSS1, MTSS2, MYBL1, MYD88, MYEOV, MYH14, MYO10, MYO15B, MYO7A, MYO7B, MYOM1, MYT1, N4BP2L1, NAA38, NAA60, NAALAD2, NAALADL2, NALF2, NANOG, NAPEPLD, NASP, NAV1, NAV2, NBPF6, NCALD, NCAM1, NCAM2, NCAPG, NCAPH, NCKAP5, NEDD1, NEDD4, NEIL3, NEK7, NEMP2, NEU4, NFIA, NHERF4, NID2, NIM1K, NKAIN3, NKAIN4, NKD1, NKX2-2, NKX3-1, NLGN1, NLGN2, NLGN3, NLGN4X, NLGN4Y, NME9, NMI, NMNAT3, NOD2, NOL4, NOS1, NOTCH1, NOTCH2, NOVA1, NR0B1, NR3C1, NR6A1, NRCAM, NRG2, NRXN1, NSUN3, NSUN7, NT5E, NTM, NTN1, NTNG1, NTRK3, NUP210, NUP42, NXPE4, NXPH1, OARD1, OAS3, ODAD2, OLFM2, OLIG1, OLIG2, OMG, ONECUT1, OPCML, OPHN1, OPTC, OR13A1, OR6A2, OSMR, P2RX7, PABIR3, PABPC1L, PABPC5, PACC1, PAFAH2, PAG1, PAH, PALLD, PAPPA, PAPSS2, PARD3, PARD6G, PARP12, PARP14, PARP4, PARP9, PATZ1, PBK, PBX3, PCBD2, PCDH15, PCDH17, PCDH7, PCDH9, PCDHA1, PCDHB15, PCDHB4, PCDHGA1, PCMTD2, PCOLCE2, PCYT1B, PDE4B, PDE6D, PDE7B, PDGFC, PDGFRA, PDLIM5, PDPN, PDZD2, PDZRN4, PEAK1, PELI2, PEX2, PGBD2, PGCKA1, PGM1, PHF11, PHF19, PHF21B, PHGDH, PHLDA1, PHLDB1, PHLPP1, PHOSPHO2, PHYHIPL, PI4K2B, PID1, PIEZO1, PIF1, PIGC, PIK3R1, PLA2G7, PLAAT1, PLAT, PLCD1, PLCE1, PLEKHA2, PLEKHB1, PLEKHH2, PLLP, PLOD2, PLPP3, PLPP4, PLPPR1, PLSCR4, PLXNB1, PLXNB3, PMP2, PNP, PODN, POFUT3, POGLUT3, POMGNT2, POMT2, PON1, POTEG, PPA2, PPFIBP2, PPP1R12A, PPP1R14C, PPP1R3B, PPP1R9A, PPP2R2A, PPP2R3B, PRDM5, PREX2, PRKCA, PRKCQ, PRKD1, PRKD3, PRKG2, PROM1, PRRG4, PRRX1, PRRX2, PRSS48, PRSS55, PRTFDC1, PRTG, PSAT1, PSD2, PSD3, PSMA1, PSTPIP1, PTAR1, PTCH1, PTGFRN, PTGR3, PTH2R, PTN, PTPN4, PTPRE, PTPRG, PTPRJ, PTPRT, PTPRZ1, PXDC1, PXDN, PYGL, PYGO1, QPRT, RAB2A, RAB31, RAB38, RAB3IP, RAB5A, RAB9A, RAB9B, RAD51B, RADX, RAMP1, RAPGEF4, RARG, RARRES2, RASSF2, RAX, RBBP7, RBM43, RBP1, RBPJ, RCBTB1, RCC2, RCN2, RDH10, RDH11, RELL1, REST, REV3L, RFTN2, RGCC, RGN, RGS22, RHBDF1, RHBDL3, RHOC, RHOQ, RHPN2, RICTOR, RIGI, RIN2, RIN3, RIT2, RLBP1, RND2, RNF128, RNF144A, RNF180, RNF183, ROR2, RORA, RRBP1, RRM2, RTKN, RTP4, RTP5, RUFY4, RXRA, S100A16, S100B, SALL2, SALL3, SAMD13, SAMD4A, SAPCD2, SCAF11, SCD5, SCFD2, SCN1A, SCPEP1, SCRG1, SCUBE2, SCUBE3, SDC3, SDCBP2, SDSL, SEC14L2, SEC14L4, SEC14L6, SEC24D, SEL1L3, SELENOV, SEMA3E, SEMA5A, SEMA5B, SEMA6A, SENP7, SEPTIN8, SERINC5, SERPINE2, SETD5, SEZ6L, SFPQ, SFRP4, SGCA, SGCD, SGCE, SGCZ, SGK1, SGMS1, SGO1, SGSH, SH2D4A, SH3BP1, SH3BP4, SH3D19, SHC3, SHC4, SHD, SHISA4, SHISA7, SHISA9, SHROOM4, SIDT2, SIM2, SIPA1L2, SIRT2, SIX4, SKIDA1, SLAIN1, SLC10A7, SLC12A4, SLC16A11, SLC18A1, SLC18B1, SLC19A3, SLC1A1, SLC22A3, SLC24A3, SLC25A21, SLC25A27, SLC25A43, SLC26A2, SLC2A10, SLC35F1, SLC35G1, SLC40A1, SLC43A3, SLC46A3, SLC5A12, SLC5A9, SLC6A9, SLC7A10, SLC9A7, SLC9A9, SLC9B1, SLITRK1, SLITRK2, SLITRK3, SLPI, SMAD3, SMAD5, SMIM10, SMOC1, SNTG1, SNX1, SNX20, SNX22, SNX33, SNX7, SORBS3, SORCS1, SORCS3, SOX10, SOX13, SOX21, SOX3, SOX5, SOX6, SOX8, SP110, SP4, SPACDR, SPART, SPATA12, SPATA6, SPATA9, SPC25, SPG7, SPINK14, SPINK6, SPRED1, SPRY3, SPRY4, SPSB1, SPSB4, SPTBN5, SRPX, SRSF6, SS18, SSPN, SSTR1, ST3GAL5, ST3GAL6, ST8SIA1, STAT1, STIM2, STK10, STK17A, STK17B, STK32A, STK32B, STK33, STON1-GTF2A1L, STRIP2, STX17, STX8, STXBP4, SUCLG2, SUGCT, SULF2, SULT1C4, SUMF1, SUSD4, SUSD5, SYNE3, SYNPO2L, SYT17, SYT9, TACC2, TAF5L, TAF8, TANC1, TANC2, TAOK3, TAPBPL, TBC1D14, TBX20, TBX5, TCF7L1, TCF7L2, TCHH, TDRD1, TEAD3, TEK, TEKT3, TENT5A, TGFA, TGFB1I1, TGFBR1, THAP6, THBS2, THBS4, THEM4, THRSP, TIGD2, TIGD7, TIMP1, TIMP4, TKTL2, TLE4, TLL1, TLR10, TLR3, TM4SF1, TM6SF2, TMC2, TMCO5A, TMEM100, TMEM132C, TMEM132D, TMEM132E, TMEM154, TMEM163, TMEM168, TMEM170A, TMEM176A, TMEM176B, TMEM196, TMEM220, TMEM229B, TMEM253, TMEM255A, TMEM38B, TMEM39A, TMEM41A, TMEM45A, TMOD1, TMPRSS9, TNFAIP6, TNFRSF21, TNFSF13B, TNK2, TNMD, TNR, TNS1, TNS2, TNS3, TOX, TP53BP2, TP53I3, TP53INP1, TP73, TPCN2, TPTE2, TRA2A, TRAF3IP2, TRAF4, TRAK1, TRIB2, TRIM14, TRIM21, TRIM25, TRIM60, TRIM62, TRIP10, TRIP6, TRPV4, TSC22D3, TSC22D4, TSEN15, TSHZ1, TSPAN11, TSPAN12, TSPAN15, TSPAN3, TSPAN6, TSPOAP1, TTC16, TTC38, TTC6, TTC8, TTLL6, TXNDC2, TXNRD3, TYSND1, UAP1L1, UGDH, UGT2B7, UGT8, UNC5CL, UNC80, UNK, UPF3A, USP18, USP24, USP25, USP43, USP54, UST, VANGL1, VANGL2, VAT1L, VAX2, VCAN, VEGFA, VEZF1, VGLL4, VIPR2, VSTM2B, VSTM4, VSX1, VXN, WDR11, WEE1, WFDC1, WHRN, WIPF1, WNK3, WNT2B, WNT5A, WRNIP1, WSCD1, WWOX, WWP2, XIRP1, XRCC2, XRCC4, XYLT1, ZBED3, ZBTB20, ZBTB7C, ZC3H7A, ZC3HAV1, ZC4H2, ZCCHC24, ZDHHC14, ZDHHC21, ZDHHC22, ZEB1, ZFAND4, ZFHX3, ZFHX4, ZFP36L1, ZFP69, ZFPM2, ZFY, ZHX2, ZMAT1, ZMAT3, ZMIZ1, ZMYND15, ZNF100, ZNF107, ZNF114, ZNF208, ZNF211, ZNF219, ZNF223, ZNF234, ZNF257, ZNF276, ZNF320, ZNF334, ZNF343, ZNF365, ZNF396, ZNF423, ZNF43, ZNF431, ZNF438, ZNF442, ZNF462, ZNF469, ZNF491, ZNF516, ZNF521, ZNF572, ZNF577, ZNF621, ZNF648, ZNF649, ZNF676, ZNF687, ZNF726, ZNF728, ZNF730, ZNF81, ZNF827, ZNF85, ZNF850, ZNF99, ZSWIM6

Column: mmc3.xlsx-Table_S3-Unnamed_54
Genes (1169): AAR2, AASS, ABHD17B, ABHD2, ABHD4, ABTB2, ACADS, ACAN, ACLY, ACP5, ACR, ACTB, ACTR5, ACTR8, ADAM33, ADAMTS14, ADAMTS20, ADD3, ADGRE2, ADGRE5, ADGRL3, ADH5, ADO, ADSS1, AEN, AFAP1L2, AFMID, AGA, AGAP1, AGFG1, AGPS, AGTRAP, AIRE, AKAP3, AKR1B15, AKR1C1, ALB, ALCAM, ALDH18A1, ALKBH2, AMHR2, AMOTL2, AMPD1, AMPD3, AMZ1, ANGEL1, ANGPTL2, ANKRD28, ANKRD33, ANKRD44, ANKUB1, ANO6, ANP32B, AOC1, AOPEP, APBB2, APCDD1, APCDD1L, APOBEC2, APOD, APPL2, AQP5, AQP6, ARGFX, ARHGAP1, ARHGAP22, ARHGAP31, ARHGAP35, ARHGAP42, ARHGAP5, ARHGEF16, ARHGEF19, ARHGEF7, ARID3A, ARL13A, ARL4A, ARSB, ASAP3, ASIC1, ASIC4, ASTN1, ATCAY, ATE1, ATF7-NPFF, ATG2B, ATOH8, ATP13A5, ATP6V0A2, ATP6V0A4, ATP6V1B1, ATP7A, B3GNT7, BAMBI, BARD1, BCAN, BCAR1, BCAS1, BCHE, BEND7, BEST1, BICD2, BLM, BMF, BMP1, BMP2, BMP4, BMP7, BMP8A, BMP8B, BMPER, BORCS7, BPNT2, BRINP1, BSPH1, BTD, C10orf90, C11orf16, C11orf58, C11orf96, C12orf76, C1QL1, C1orf105, C1orf116, C1orf185, C1orf21, C1orf56, C4orf51, C5orf15, C5orf52, C6orf58, C8orf74, C9orf85, CA10, CA14, CA8, CABIN1, CABYR, CACNG1, CACNG4, CADM1, CADM2, CADM4, CALCRL, CAMSAP2, CASKIN2, CAT, CATSPER4, CBR4, CCDC159, CCDC160, CCDC179, CCDC50, CCNB3, CCNE2, CCNJ, CCSER2, CD19, CD5L, CD82, CD9, CD96, CDC42BPG, CDC42SE1, CDH1, CDH19, CDH20, CDIN1, CDK18, CDK2AP1, CDKN1C, CDKN2C, CDRT15, CDRT4, CENPU, CEP63, CEP97, CERCAM, CFAP107, CFAP126, CFAP20, CFAP95, CFTR, CHAD, CHADL, CHAMP1, CHD7, CHDH, CHRNG, CHST14, CHST15, CHST3, CHST6, CHST8, CHST9, CIDEC, CILK1, CISH, CITED4, CLDN11, CLEC14A, CLEC18A, CLEC1B, CLEC2D, CLIC3, CLN8, CLRN1, CLRN2, CMTM3, CMTM5, CMTM7, CNP, COA4, COG2, COL11A1, COL16A1, COL18A1, COL20A1, COL8A1, COL9A1, COL9A2, COL9A3, COMMD3-BMI1, COMP, CORO1C, COX8A, CPA4, CPAP, CPM, CPT2, CPXM1, CRB1, CREB3L2, CRIPT, CRISPLD1, CRYL1, CSPG4, CTBP2, CTDSP1, CTHRC1, CTSC, CTSO, CTTNBP2, CUEDC2, CXCL16, CYB5R2, CYLC1, CYP20A1, CYP24A1, CYP2A7, CYP51A1, CYP7B1, DACH2, DAPL1, DBI, DCAF4L1, DCAF4L2, DCC, DCT, DDX11, DDX28, DDX5, DDX59, DDX60, DEFB124, DENND4A, DENND5A, DEPDC7, DGAT1, DGCR2, DGKG, DHCR7, DHODH, DIO1, DLG1, DLL1, DLL3, DMRT3, DNAAF19, DNAAF2, DNAAF9, DNAJB4, DNER, DNM3, DOCK1, DOCK10, DOCK6, DOLK, DPM2, DSCAM, DSCAML1, DSEL, DSPP, DST, DYNLL1, E2F3, EBF4, EEF2KMT, EEIG1, EFCAB14, EFHB, EFS, EHD1, EHD3, EHD4, EIF5AL1, ELF1, ELFN2, EME1, EN2, ENDOU, ENOSF1, ENPP6, EPB41L2, EPHB1, EPHX3, EPS8, EQTN, ERBB3, ERVV-2, ESM1, ETFA, EVI5L, EXOSC8, EXTL1, EYS, FA2H, FAABTP, FABP1, FAM110C, FAM114A1, FAM131C, FAM13C, FAM222A, FBLN2, FBXO5, FBXO7, FCGRT, FCRLA, FDFT1, FERMT1, FGD3, FGF12, FGFBP2, FGFBP3, FHIP1A, FHIT, FIBIN, FIGLA, FIGN, FITM1, FKBP7, FLACC1, FLRT1, FNIP1, FNIP2, FOLR1, FOXN2, FREM3, FRMD4A, FRMD4B, FRMD5, FRMD6, FST, FXYD2, FXYD6-FXYD2, FYCO1, FYN, G6PC3, GADD45G, GAL3ST1, GALNT10, GALR1, GAPDHS, GARIN1B, GASK1A, GATM, GC, GCAT, GCSH, GDNF, GFPT2, GGT6, GHR, GINS3, GIPC1, GLIPR1L1, GLIPR2, GLIS2, GLRA3, GLTP, GNAI1, GNB4, GNG12, GNG2, GNL2, GOLIM4, GPC3, GPD1, GPNMB, GPR155, GPR17, GPR37L1, GPR45, GPR62, GPR84, GPRC5D, GPRC6A, GPSM2, GRAMD1C, GRAMD2A, GRHL1, GRIA2, GRID1, GRID2, GRIK4, GRN, GSDMA, GSN, GSTK1, GSTT2, GSTT2B, GSX1, GTF2H1, GTF3C6, GTPBP6, GUCD1, GYPB, GYPE, H2AJ, HACL2, HAS2, HAUS7, HBEGF, HDAC1, HDAC11, HDHD2, HELZ, HELZ2, HERC5, HES5, HEYL, HIBADH, HIPK2, HMBS, HMG20B, HMHB1, HMX1, HOOK3, HPDL, HPS5, HR, HS3ST3B1, HSD17B10, HSD17B7, HSD3B7, HSPB3, HYAL1, ICOSLG, IFIT1, IFITM10, IFNA2, IGF2BP2, IGSF11, IGSF9B, IHO1, IKZF2, IL17D, IL17RB, IL22RA1, IL2RG, IL36B, INAVA, INHBB, INPPL1, INSC, INTS13, INTS5, IPO4, IQSEC1, IRAK4, IRF4, IRS1, ITGAV, ITGB8, ITPR2, IVD, JADE3, JRKL, KANK1, KANK2, KAT2B, KAZN, KCNH8, KCNIP3, KCNJ10, KCNS3, KCTD11, KCTD2, KHDRBS3, KIAA1614, KIF13A, KIF18B, KIF19, KIF21A, KIF21B, KLHL13, KLHL7, KLK14, KLRB1, KLRC1, KNCN, KRCC1, KY, LBH, LCAT, LCMT2, LCORL, LCTL, LDHC, LDLRAD1, LDLRAD3, LGALS3BP, LGI3, LHFPL3, LIMA1, LIMD1, LIMS2, LIPT2, LLGL1, LMOD2, LMTK1, LOC107986837, LPAR4, LRCH3, LRCOL1, LRIG2, LRP5, LRP6, LRR1, LRRC1, LRRC74A, LRRN1, LRRTM1, LRRTM2, LRRTM3, LRTM3, LSAMP, LUZP2, LY9, LYPD1, MALL, MALRD1, MAML2, MAMLD1, MAN2A2, MANEA, MANF, MAP4K4, MAP4K5, MAP6D1, MAP7D3, MARCHF1, MAT1A, MATN2, MB21D2, MBP, MCAM, MCOLN2, MDFI, MDGA2, MDP1, MED18, MEGF11, METTL24, METTL3, MEX3B, MFF, MGAT2, MGME1, MGMT, MICAL3, MIDN, MIER3, MINDY1, MKRN3, MLEC, MLXIP, MLYCD, MMAB, MMACHC, MMP15, MMP16, MMP2, MOB3B, MOGAT3, MPZL1, MRGPRF, MSRB1, MTCL2, MTSS2, MVB12B, MYCL, MYH14, MYL10, MYO5A, MYO7B, MYRF, MYT1, MZB1, NAA38, NAALADL2, NAGLU, NANOGNB, NAPEPLD, NAV1, NAXE, NCAM1, NCAPD2, NCCRP1, NCKAP5, NDRG3, NDUFC2, NEDD4, NEK7, NEK8, NEMP2, NES, NEU4, NFASC, NFE2L2, NGFR, NHERF4, NHSL2, NIBAN2, NID2, NIFK, NKAIN4, NKD1, NKX2-2, NLGN1, NLGN2, NLGN4X, NME9, NOC3L, NOD2, NOMO1, NOMO3, NOTCH1, NOVA1, NPIPB12, NPIPB8, NR0B1, NT5C, NT5E, NTM, NTN1, NUP35, NUP42, NUTM2F, OAS3, OLIG1, OLIG2, OMG, ONECUT1, OPCML, OPHN1, OPN1LW, OPTC, OR13A1, OSGIN1, OTUD6A, P2RX7, PABIR3, PABPC5, PABPN1L, PACC1, PADI2, PAFAH2, PAK1IP1, PAPSS2, PARD3B, PARD6G, PARS2, PCDH11X, PCDH15, PCDH7, PCDHAC2, PCOLCE2, PDE3A, PDE3B, PDE4B, PDE6D, PDE6H, PDGFA, PDGFC, PDIA4, PELI1, PELI2, PFN2, PGM3, PHACTR3, PHC2, PHETA1, PHLDA1, PHLDB1, PHYHIPL, PID1, PIGC, PIGM, PIK3R3, PIM3, PINX1, PKP3, PKP4, PLAAT1, PLAC1, PLAT, PLCB1, PLCE1, PLD1, PLD6, PLEKHA4, PLEKHA6, PLEKHG1, PLEKHH2, PLP1, PLPP4, PLPPR1, PLSCR2, PLXNB3, PMP2, PODN, POLB, POLR2F, POU2AF2, PPFIBP1, PPFIBP2, PPIAL4G, PPIF, PPM1B, PPP1R16B, PPP1R1C, PPP1R3B, PPP2R2B, PPP2R3B, PRDX1, PRELID3B, PREX2, PRICKLE1, PRICKLE3, PRIMA1, PROM1, PRORP, PRRX1, PRSS48, PRSS55, PRTG, PSAT1, PSG1, PSG11, PSG2, PSG3, PSG4, PSG5, PSG6, PSG8, PSMA1, PTCH1, PTGER1, PTK2, PTPRE, PTPRJ, PTPRO, PTPRZ1, PUDP, PUS3, PXN, PYCR1, QKI, QPRT, R3HDML, RAB2A, RAB33A, RAB38, RAB6A, RAB8A, RAB9A, RAD51B, RALGPS2, RAP2A, RAPGEF1, RARG, RASGEF1B, RBM43, RBM7, RBMXL2, RBPJ, RCBTB1, RCC2, RCL1, RDX, REC8, REDIC1, REEP3, REEP4, RELT, RENBP, REP15, REST, REXO5, RFFL, RFPL3, RFTN2, RGMB, RGR, RGS22, RHAG, RHBDF1, RHBDL3, RHBG, RHCG, RHOQ, RICTOR, RIN2, RINL, RLN2, RND2, RNF122, RNF125, RNF13, RNF130, RNF144A, RNF2, ROM1, ROMO1, ROS1, RP1, RP1L1, RPEL1, RRBP1, RRS1, RTKN, RTKN2, RTRAF, RXYLT1, S100A1, S100P, SACK1D, SALL3, SAMHD1, SAP30, SAPCD2, SART1, SCAMP4, SCARB1, SCARB2, SCD5, SCFD2, SCPEP1, SCRG1, SCUBE1, SCUBE2, SDCBP2, SDF2L1, SDHD, SDSL, SELENOV, SEMA3D, SEMA3E, SEMA4D, SEMA5A, SEMA5B, SEMA6D, SERINC5, SETD9, SFRP1, SFTPC, SGCA, SGCD, SGK1, SGK2, SGK3, SGMS1, SGSH, SGTA, SH2D4A, SH2D6, SH3BP4, SH3D19, SH3RF3, SHB, SHD, SHISA2, SHISA4, SHKBP1, SHLD1, SHROOM4, SIGLEC1, SIPA1L2, SIRT2, SLAIN1, SLAMF7, SLC12A4, SLC13A2, SLC16A10, SLC16A11, SLC18A1, SLC1A1, SLC22A23, SLC25A13, SLC25A21, SLC25A35, SLC25A43, SLC25A5, SLC2A13, SLC35B2, SLC38A5, SLC39A5, SLC44A1, SLC45A3, SLC5A12, SLC5A9, SLC7A3, SLC9A3, SLPI, SMAD2, SMARCA4, SMARCD1, SMIM10, SMLR1, SMOC1, SMPD2, SNX1, SNX18, SNX20, SNX22, SNX33, SORBS3, SORD, SOX10, SOX13, SOX2, SOX21, SOX4, SOX6, SOX8, SPACA1, SPACDR, SPATA12, SPATA46, SPATA6, SPATA9, SPIN2A, SPINK6, SPMIP4, SPPL3, SPRING1, SPSB1, SPTBN5, SRPK3, SRPRB, SRPX, SRSF6, SS18, SSTR5, ST18, ST3GAL5, STAT1, STAT2, STIMATE-MUSTN1, STK10, STK32A, STK32B, STK33, STON1-GTF2A1L, STRADB, STRIP2, STRN, STX4, STXBP4, SUCLG2, SULF2, SUSD2, SUSD5, SYDE1, SYNPO2L, TAF4B, TBC1D21, TBPL1, TBX6, TCF12, TCF7L1, TCF7L2, TECPR2, TEX101, TEX30, TEX35, TFEB, TGDS, TGFA, TGFB1I1, TGFBR1, THAP5, THBS1, THBS2, THBS4, TICRR, TIFAB, TIGD7, TIMELESS, TIMP4, TJAP1, TKTL2, TLL1, TLNRD1, TM4SF1, TM6SF2, TM7SF3, TMC2, TMC6, TMCC3, TMCO5A, TMED3, TMEM100, TMEM102, TMEM108, TMEM119, TMEM132B, TMEM163, TMEM167A, TMEM168, TMEM176A, TMEM176B, TMEM185B, TMEM201, TMEM212, TMEM235, TMEM258, TMEM278, TMEM39A, TMEM41A, TMEM45A, TMEM59, TMEM63A, TMEM72, TMEM88, TMOD1, TMTC4, TNFAIP6, TNFRSF10B, TNFRSF21, TNK2, TNR, TNS1, TNS2, TNS3, TOX, TP53INP1, TP73, TPCN2, TPP2, TPTE2, TRAF4, TRAK2, TRAM1L1, TRAPPC5, TREH, TRIM45, TRIM68, TRIML2, TRIO, TRIT1, TRUB2, TSC22D4, TSGA13, TSPAN11, TSPAN12, TSPAN15, TTC16, TTC38, TTF2, TTLL10, TTLL9, TUBB4A, TXNDC11, TXNDC2, TYR, UAP1L1, UBASH3A, UBE2E1, UBTD1, UCK1, UCP2, UGDH, UGT2B7, UGT8, UPF3A, URM1, USP18, USP54, UST, UTS2B, VASH1, VAT1, VAX2, VCAN, VCX, VCX3B, VSTM2B, VSX1, VTCN1, WASF1, WIPF1, WNT5A, WWP2, XKR3, XPNPEP1, XYLT1, YIF1A, ZBTB20, ZBTB24, ZC3H11D, ZC3H12A, ZCCHC17, ZCCHC24, ZDHHC22, ZFAND4, ZFAND6, ZFPM2, ZFYVE16, ZHX2, ZMYND15, ZNF100, ZNF107, ZNF232, ZNF267, ZNF276, ZNF296, ZNF343, ZNF365, ZNF408, ZNF43, ZNF431, ZNF462, ZNF469, ZNF516, ZNF521, ZNF560, ZNF572, ZNF577, ZNF605, ZNF607, ZNF608, ZNF611, ZNF620, ZNF621, ZNF649, ZNF676, ZNF726, ZNF728, ZNF730, ZNF81, ZNF813, ZNF827, ZNF85, ZNF850, ZNF92, ZNF93, ZSWIM6
